Source: Rummagene, which extracts columns of genes from supplementary tables. Genes are given as human symbols even where the study used another organism, and not in the table's order.

Genes (25): ABCA13, ADGRV1, ALB, APOB, ARID1A, AXIN1, CACNA1E, CSMD3, CTNNB1, DNAH7, DOCK2, FAT3, FLG, HMCN1, LRP1B, MUC16, MUC4, OBSCN, PCLO, RYR1, RYR2, TP53, TTN, USH2A, XIRP2
Column: 41598_2022_8225_MOESM1_ESM.docx-1-Symbol
Caption: identifying tumor-specific immune-related lincRNA pairs signature (IRLPS) in this study is shown in Fig. **1**  Supplementary Information

Paper: PMC8917134
